Gene lists read by software from the paper's tables and supplementary files (Rummagene). Names were converted to human gene symbols, whatever the organism studied; row order is not kept.

Genes (11): BORA, CCNA2, CCNB1, CDC25C, CDK1, CDK2, GAPDH, MMP2, MMP9, PLK1, TCEAL1
Column: 12935_2020_1392_MOESM1_ESM.docx-0-Table_S1_List_of_primary_antibodies
Caption: and the supernatant was the protein solution. After a bath in boiling water for **1**  Additional file 1: Figure S1. Validation of BORA knockdown and overexpression. Knockdown efficiency of BORA-siRNA in (A) UM-UC-3 and (B) 5637 cells. (C) WB confirmed the knockdown of BORA. (D) BORA overexpression was verified by qPCR and (E) WB assay. (F) Apoptosis analysis of BORA knockdown. ** p < 0.01, *** p < 0.001, n.s. means no significance. Table S1. List of primary antibodies. Table S2. List of secondary antibodies

Paper: PMC7339433
